Paper: PMC11984662
Source: Rummagene, which extracts columns of genes from supplementary tables. Genes are given as human symbols even where the study used another organism, and not in the table's order.

Column: ACEL-24-e14453-s001.docx-0-Locus
Genes (223): MPRIP, ITCH, TMEM60, PHLDA1, ORC4, ABLIM3, MYO19, CYP1A1, HMGCLL1, HMGA1, TRIB1, WWP1, DAB2, PRKAG2, GATM, OBSCN, ZNF260, SENP2, CRIP3, PPDPF, PRKAR1A, OR52H1, AKR1A1, TFEB, TPCN2, DCDC2, C17orf67, OSBPL2, A4GALT, R3HDM2, DNAJC24, UGT8, PDCD11, KLHDC7A, DAG1, PARG, SMAD3, GNAS, CGNL1, PITPNC1, NFATC1, QSOX2, ARG1, GSTA2, TFDP2, SFMBT1, SORBS1, INO80, SND1, ETNPPL, PKHD1, BCAS3, GSS, SH3YL1, SLC34A1, NFE2L2, CYP24A1, SORL1, TGFBR2, PLCB1, KCNQ1, SLC6A13, TFCP2L1, MSL2, PLXNB1, CERS2, SPATA7, MRTFA, PSD4, RAI14, TEX14, EEF1AKMT2, SCAF8, RERG, MACROD2, CD34, WDR72, UBAP2, ATXN7, PIK3R3, ACVR2B, SVIL, SLC8A1, AHR, KNG1, RREB1, TRAP1, AQP4, PLA2G4A, BCL2L14, AK5, AK6, SHROOM3, SPEG, DNM3, VKORC1L1, RPL3L, ARID5B, PTPN14, BCAR3, SUPT3H, KCNMA1, ZMAT5, EYA4, PRAG1, APOL3, HOXD8, MYPN, SLC35G2, RRAS, WDR1, PIP5K1B, MFHAS1, CBLB, MAP2K4, INS-IGF2, CASZ1, MSRA, AFF4, TPPP, XKR6, UNCX, STON2, CALCRL, IRF5, DMGDH, DCUN1D4, TRIM49B, NRG4, CALR, PDE1A, KBTBD2, PPM1J, SLC39A13, SAG, UBE2H, EDEM3, CLDN14, NEB, WNT7A, TNP1, MECOM, NRIP1, DCDC1, A1CF, SHLD2, APH1B, TSPAN14, LARP4B, SHH, ZFP36L2, POR, PFKFB2, PCK1, ABCC1, PDILT, DACH1, CDK12, BTBD1, AGMAT, SYPL2, ZNF641, SLC22A2, PRRX1, TSPAN9, PPARGC1A, SDCCAG8, MRPS30, GCKR, WDR73, CDC14A, STRA6, HGFAC, SPTBN1, PIK3R1, LRP2, RGS19, TRIM46, FOXD2, MARVELD3, SCAPER, L3MBTL3, NRG1, MLLT3, FST, SLC47A1, CHD9, MAFF, RIN3, SIN3A, DDX1, STC1, GAB2, SLC15A2, ZBTB38, CACNA1S, SLC7A6, FERRY3, CPS1, SYN2, ZNF585A, KIAA1614, EPB41L3, RRAGD, WWP2, FGF5, L2HGDH, BLK, CYP26A1, WBP1L, CEP89, IGF1R, OR4B1, SLC25A29, FOXO3, ARL15, RDH14, SIM1, MAMSTR, ASTN2, CHMP1A, SLC22A4, ZFHX3
